Paper: PMC12475200 (part 3 of 3)
Gene lists read by software from the paper's tables and supplementary files (Rummagene). Names were converted to human gene symbols, whatever the organism studied; row order is not kept.

Column: 41467_2025_63339_MOESM5_ESM.xlsx-SD21-Gene
Genes (766): AAMP, AARS1, AATF, ABCF1, ABHD14A, ABI3, ACAA1, ACADS, ACOT7, ACOT8, ACOX3, ACSL5, ACTN4, ACY1, ADA, ADAM8, ADAMTS2, ADAR, ADCK5, ADGRE5, ADORA2A, ADPRS, AFG2B, AGMAT, AGPAT2, AGTPBP1, AHCY, AHNAK, AKAP8, AKAP8L, ALKBH7, ANKRD40, AP2A2, AP2M1, APLP2, APOBEC3H, APOBR, AREL1, ARHGAP1, ARHGDIA, ARIH2, ARL6IP4, ARPC4, ARPC5L, ARRB1, ASB12, ASCC1, ATAD3A, ATAD3B, ATF6B, ATG9A, ATP13A1, ATP13A2, ATP5F1D, ATP5ME, ATP5PD, ATP6V1F, ATXN2L, AXIN1, B3GNT8, B9D2, BACC1, BATF, BAZ1A, BAZ1B, BCORL1, BLOC1S1, BOLA2B, BPNT1, BRD7, BRD9, BRI3, BRIP1, BRMS1, BSPRY, BTNL9, C11orf24, C11orf68, C17orf67, C1QBP, C1QTNF1, C1QTNF6, C1orf122, C21orf58, C22orf15, C2orf80, C6orf136, C9orf78, CABLES2, CALR, CANT1, CAPN2, CAPNS1, CARM1, CARNMT1, CASC3, CASZ1, CBR3, CBX4, CBX7, CC2D1B, CCDC107, CCDC124, CCDC134, CCDC137, CCDC154, CCDC28A, CCDC85B, CCL4L2, CCL5, CCNY, CD244, CD3D, CD5, CD74, CD81, CD8A, CD8B, CD99L2, CDC42EP4, CDCA8, CDK11B, CDK4, CDK5, CEBPD, CEL, CENPB, CENPV, CFL1, CHPF2, CHRNB1, CIB1, CIMAP1B, CKS2, CLASRP, CLIC1, CLN3, CLPB, CLSTN1, CLSTN3, CNDP2, CNOT3, CNP, COLGALT1, COMMD1, COMMD4, COMMD5, COMT, COPE, COQ5, CORO7, COTL1, COX5B, COX6A1, COX6B1, COX8A, CPNE2, CPT1B, CREBBP, CRIP1, CRKL, CRTAM, CRTC1, CSF1, CSK, CSNK1G2, CST7, CTNNBL1, CTR9, CUEDC2, CXCR6, CYREN, CYSLTR2, CYTH4, DAG1, DBF4B, DDIT3, DDRGK1, DDX10, DDX19A, DDX27, DDX54, DEXI, DGCR6L, DGKQ, DHX16, DHX8, DLG3, DNTTIP1, DPP7, DTD1, DTYMK, DUSP2, DUT, E2F6, EBNA1BP2, EBP, ECHS1, EDEM2, EDF1, EFHD2, EFNA4, EHD1, EIF1AD, EIF2S2, EIF3A, EIF3B, EIF3C, EIF3D, EIF3G, EIF4A1, EIF4E2, EIF4E3, EIF4EBP1, EIF6, ELAVL1, ELOF1, ELOVL1, ELP5, ENDOG, ENO1, EOMES, EPSTI1, ERF, ERI3, ERLIN1, ERP29, EZR, FADD, FAHD2A, FAM180B, FAM204A, FAM221A, FAM222A, FAM222B, FASLG, FASTKD4, FAU, FBL, FBRSL1, FBXL17, FBXO10, FGL2, FIS1, FKBP2, FKRP, FLOT1, FLYWCH2, FN3K, FOSL1, FSCN2, FTSJ3, FUT8, FXYD6, GAA, GAB3, GADD45G, GADD45GIP1, GAK, GALE, GALM, GAPDH, GAS6, GCHFR, GCN1, GEMIN8, GET3, GIMAP4, GIMAP7, GLTP, GMEB1, GNAI2, GNB1, GNB2, GNPDA1, GNPTG, GPATCH4, GPKOW, GPS2, GRB2, GRIA4, GRK6, GRTP1, GSN, GTF2F1, GUK1, GZMA, GZMB, GZMH, GZMM, H1-10, H1-2, H1-3, H1-5, H2AC15, H2AC16, H2AC19, H2AC20, H2AC4, H2BC17, H2BC3, H3-3B, H3C11, H3C2, H3C4, H3C7, H3C8, H4C11, H4C13, H4C3, H4C5, H4C6, H6PD, HADHA, HCFC1R1, HCN2, HDGF, HES6, HEXIM2, HGS, HIGD2A, HMGB2, HMOX2, HNRNPM, HRAS, HSP90AB1, HSP90B1, HSPA1A, HSPA8, ICAM3, IDH2, IDH3G, IFI16, IFI27L2, IFI35, IGHMBP2, IGSF9B, IL10RA, IL23A, IL2RB, INIP, INTS5, IRF1, IRF5, IRGM, ISG15, ITGAL, ITGB2, ITIH4, ITPR3, JAK2, JAZF1, JMJD7, KAT5, KCNK6, KDELR2, KEAP1, KHSRP, KIF5C, KIFC1, KLF7, KLHDC3, KLRC3, KPNA2, KRI1, KRT10, LAG3, LAGE3, LASP1, LCP1, LDLRAP1, LETM1, LGALS2, LLGL1, LRFN4, LRPAP1, LRRC61, LRRC8A, LTB, LTV1, LXN, LY6E, MACROD1, MADCAM1, MAEA, MAP2K1, MAP3K10, MAP3K12, MAP7D1, MAST2, MCM4, MCM5, MCM6, MDH2, MED12, METRNL, MIB2, MICALL1, MIDEAS, MIEN1, MIIP, MINK1, MLLT3, MPND, MRPL10, MRPL12, MRPL15, MRPL21, MRPL23, MRPL28, MRPL38, MRPL40, MRPL49, MRPS17, MRPS18A, MRPS34, MRTO4, MSTO1, MTFMT, MTHFS, MTLN, MUC20, MYL12B, MYL6, MYO1F, MYO9B, MZT2B, NASP, NCAPH, NCOR2, NDUFA3, NDUFAF2, NDUFB11, NDUFB9, NDUFS4, NDUFS5, NDUFS6, NDUFV1, NEDD8, NETO1, NFKB2, NHP2, NIFK, NKG7, NME1, NMUR1, NOA1, NOL12, NONO, NOP16, NR1H2, NRBP1, NT5C, NTMT1, NUBP1, NUCLEOLIN, NUDC, NUDCD3, NUDT14, NUDT16L1, NUDT2, NUF2, NUSAP1, NUTM2B, OAS2, OCIAD2, OIP5, OPTN, OR1L8, ORAI1, ORAI2, P2RX4, P2RY11, PA2G4, PAF1, PAK1IP1, PBK, PDAP1, PDF, PDSS1, PEDS1, PEF1, PER2, PES1, PFKFB3, PGAM5, PHF23, PHPT1, PIEZO1, PIGB, PINK1, PLEKHO2, PLXNA1, PMVK, PNPLA2, PNPLA6, POLR1A, POLR1D, POLR1E, POLR3K, POMC, POMZP3, PPIB, PPM1F, PPP1CA, PPP1R14B, PRDX5, PRELID1, PREX1, PRF1, PRKAR1A, PROCR, PRPF19, PRPF31, PRPF40A, PRPF6, PRR5, PSMB10, PSMB6, PSMB8, PSMC3, PSMD7, PSMD8, PSME3, PTDSS2, PTGER4, PTMA, PTMS, PVRIG, RAB1B, RAB43, RAB4B, RAD23A, RASA2, RASAL3, RBM28, RBM5, RBP5, REC8, RELB, REX1BD, RFWD3, RHBDD2, RIPK1, RNASEH1, RNF113A, RNF126, RNF181, RNF187, RNF19B, RNF20, RNF4, ROMO1, RPA1, RPL13A, RPL15, RPL18A, RPL23A, RPL26L1, RPL29, RPL3, RPL41, RPL7A, RPLP2, RPN1, RPP38, RPS14, RPS15, RPS16, RPS19, RPS2, RPS5, RPS6KB2, RPS9, RPSA, RRM1, RRM2, RRP1B, RRP36, RRP9, RTF1, RUNX3, S100A6, S1PR5, SAC3D1, SAE1, SAFB2, SAP30BP, SART1, SCIMP, SDC3, SELPLG, SEMA6B, SEMA7A, SERF2, SERHL2, SH2D2A, SH3BP1, SIK2, SIT1, SKIC2, SLC16A3, SLC24A1, SLC25A1, SLC35B2, SLC3A2, SLC43A3, SLC7A5, SLC9D1, SLFN12L, SLIRP, SLX1A, SMARCA2, SMDT1, SMG5, SNAP29, SNAPC4, SNIP1, SNRPC, SOCS1, SOD1, SPAG7, SQSTM1, SRGAP2, SSR4, STAT5A, STIP1, STK24, STK31, STK40, STMN1, STOML2, STRN4, STX8, STYXL1, SUGP1, SULT1A1, SUMO3, SUPT4H1, SUPT5H, SYTL3, TACO1, TANGO2, TANGO6, TAOK1, TAP1, TAPBPL, TBL3, TCF3, TCIRG1, TCOF1, TESPA1, TFCP2, TFF3, TFPT, TGFBRAP1, THAP11, THAP4, THEMIS2, THOC6, THOP1, TICAM1, TIMM22, TIPE1, TMA7, TMBIM1, TMCO4, TMED9, TMEM132C, TMEM141, TMEM160, TMSB10, TMUB2, TNFAIP3, TNFSF9, TOLLIP, TONSL, TP53I13, TPGS1, TRABD, TRAF3, TRAF7, TRANK1, TRAP1, TRIM21, TRIM47, TRIM8, TRMT2A, TROAP, TRPV1, TRPV2, TRUB2, TSEN34, TSLIG3C, TSPAN17, TSPAN4, TSR1, TSTD1, TTLL12, TTLL5, TWF2, TXLNA, TXN2, TYMP, U2AF2, UBASH3B, UBB, UBC, UBE2Q1, UBOX5, UCP2, UGP2, UPF1, UQCC2, UQCC4, UQCR11, UQCRH, UQCRQ, USF2, USP11, USP5, UTP18, VAMP5, VAMP8, VARS1, VASN, VEGFB, VPS16, VRK2, VWA1, WDR45, WDR70, XAB2, XPC, XRCC3, XRCC6, YIPF2, YJU2, YY1AP1, ZBTB42, ZBTB45, ZC3H12A, ZFP36, ZGLP1, ZMAT5, ZNF134, ZNF362, ZNF383, ZNF385A, ZNF414, ZNF431, ZNF48, ZNF511, ZNF574, ZNF593, ZNF598, ZNF614, ZNF615, ZNF620, ZNF622, ZNF646, ZNF813, ZNF835, ZNF845, ZNFX1, ZPR1

Column: 41467_2025_63339_MOESM5_ESM.xlsx-SD22-Gene
Genes (909): ABCA2, ABCB1, ABCB6, ABCC10, ABCD1, ABCG1, ABHD5, ACAP1, ACBD4, ACP2, ACSF3, ACSL6, ADAMTS17, ADAMTS3, ADARB2, ADCY7, ADHFE1, ADM2, AGAP3, AGAP5, AGAP6, AGAP9, AGBL2, AGER, AHI1, AIFM2, AK1, AK4, AKAP17A, AKAP5, AKNA, AKR1A1, AKT1S1, ALKBH1, ALPK2, AMDHD2, ANAPC2, ANKDD1A, ANKRD10, ANKRD36, ANKRD54, ANO10, AP1G2, AP5Z1, APBA3, ARFIP2, ARFRP1, ARHGAP35, ARHGAP9, ARHGEF19, ARHGEF2, ARID2, ARID3A, ARL8B, ARMCX2, ARMH1, ARRDC1, ARSA, ARSB, ASB6, ASF1A, ASNS, ASTE1, ATAD2, ATAT1, ATG2A, ATOSA, ATP11A, ATP11B, ATP13A4, ATP1B3, ATP6V0E2, ATP8B2, AVEN, AXIN1, B4GALT3, BAIAP2, BAK1, BAP1, BARD1, BARX2, BCAS4, BCL3, BCO2, BCOR, BHLHE40, BLM, BMI1, BNIP1, BRD1, BRF1, BRPF1, BRPF3, BTBD6, BTBD8, BTBD9, BTF3L4, C11orf21, C17orf75, C19orf47, C2orf81, C3orf62, C5orf24, C6orf163, CABIN1, CADM1, CAPN3, CARS2, CASD1, CC2D1A, CCDC146, CCDC159, CCDC180, CCDC22, CCDC78, CCDC90B, CCNL2, CD5, CD6, CDAN1, CDHR1, CDHR3, CDK10, CDK19, CDK20, CDK3, CDK5RAP3, CDKL2, CDKN2C, CDPF1, CDRT4, CEBPG, CEP112, CEP135, CEP76, CFDP1, CHFR, CHMP1A, CHPF2, CHRAC1, CHST11, CIAO3, CLEC4A, CLEC9A, CLIP4, CLK3, CLOCK, CLSTN3, CMTM1, CNIH4, CNOT2, CNPY4, CNTF, COG8, COL4A5, COMMD5, COPS7B, COQ10A, COQ9, CORO7, COX20, CPT1B, CRADD, CRAMP1, CRLS1, CRY2, CRYZL1, CTDP1, CTDSP1, CTLA4, CYB561D1, CYB561D2, DAB2IP, DAZAP1, DCAF16, DDX3X, DDX3Y, DDX46, DDX51, DDX55, DEF6, DELE1, DENND10, DENND1C, DGCR8, DHRS13, DHX57, DIS3L2, DMAP1, DMPK, DNAAF10, DNAH1, DNAJC1, DNAJC24, DNAJC5, DNASE1, DND1, DNM2, DNMT3A, DOCK3, DOCK8, DOP1A, DPH7, DPP9, DRAM1, DUS1L, DUSP4, DUSP8, DVL1, DVL2, DYNLT2, DYRK1B, E2F4, E4F1, ECI1, EDC3, EHBP1L1, EID3, ELAC1, ELMO2, EMC10, EME2, EML3, ENC1, ENTPD6, ENY2, EOLA2, ERCC4, ERF, ETV7, EXD3, EXO5, EXOC7, EZHIP, F5, FAAH2, FAIM2, FAM110A, FAM117A, FAM156A, FAM219A, FAM229A, FAM3A, FAM89B, FARP2, FASTKD1, FBF1, FBRSL1, FBXL12, FBXL14, FBXO25, FBXO46, FCRL3, FDXR, FHIP2B, FHL3, FLCN, FMNL1, FOXN3, FPGS, FPGT, FRA10AC1, FRMPD3, FSAF1, FST, FXR1, FXR2, GAL3ST2, GALK2, GALNS, GDAP1, GEM, GFI1, GFOD2, GGNBP2, GGT7, GIMAP5, GIPR, GIT2, GLB1, GLMN, GLT8D1, GLUD2, GLYCTK, GMPS, GNB4, GOLGA8A, GOLGA8B, GOLT1B, GPATCH2, GPATCH2L, GPHRB, GPR155, GPR52, GPSM1, GRAMD4, GRHPR, GTF2H2C, GTF3C1, GTF3C3, GTF3C5, GTSF1L, GUSB, GXYLT1, HAGHL, HAPLN3, HDAC10, HDAC4, HDAC7, HDDC3, HDLBP, HECTD2, HERC4, HEXD, HGH1, HIVEP3, HK2, HLCS, HOXC6, HTRA2, ICA1, IDH3A, IDH3G, IDUA, IFFO1, IFNAR2, IFT122, IFT27, IL10RA, IL16, IL21, IL21R, IL2RB, ILF3, INPP5A, INPP5E, INSL3, INTS12, INTS15, INTS7, IP6K1, IPPK, IRF3, IRF4, ISYNA1, ITFG2, ITGA3, ITPR3, JADE2, JAKMIP1, JPH1, KARS1, KATNIP, KCNAB3, KCND1, KCNK1, KCNK15, KCNK5, KDM4A, KDM5D, KDM6B, KIF20B, KIF21B, KIFC2, KLF13, KLF6, KLHDC4, KLHDC8B, KLHL29, KRT80, KRTAP5-11, KSR2, LANCL2, LCK, LDB1, LENG8, LGR6, LIMD2, LIME1, LINS1, LMF2, LOC102724594, LONRF2, LPAR2, LPCAT4, LRCH4, LRIG1, LRP8, LRRC14, LRRC37A2, LRRC56, LSG1, LTA4H, LTB4R2, LTO1, LUC7L, LY6G5B, LYRM7, LYSMD3, LZTR1, LZTS2, MAEL, MAML1, MAPK1, MAPK10, MAPK8IP3, MARK2, MAST3, MASTL, MBNL1, MC1R, MCF2L2, MCM3AP, MDGA1, MECR, MED31, MEF2D, MICA, MIDEAS, MIEF1, MIER2, MIMS1, MIPEP, MKNK2, MOB2, MORC4, MOSMO, MPI, MRI1, MRPL1, MRPL20, MTBP, MTERF4, MTO1, MUC16, MUS81, MUTYH, MVB12B, MYCBP, MYO19, MYO7A, MZT1, NAA20, NAA40, NABP1, NADSYN1, NAGLU, NAIP, NBPF19, NBPF3, NCKAP5L, NDE1, NDUFAF5, NEK3, NEK9, NEURL4, NFXL1, NICN1, NIPA1, NISCH, NLRC3, NME3, NME6, NMNAT3, NOC2L, NOD2, NOL10, NOTCH1, NOXA1, NPIPA7, NPIPB11, NPIPB9, NPLOC4, NPR2, NSUN4, NTNG2, NUDT10, NUDT11, NUDT15, NUMBL, NUP188, NUP210, NUP85, OCLN, ODF2, OGDH, OPTN, ORC2, OSBPL2, OSBPL3, OSBPL5, PABIR3, PABPC1L, PACS2, PAM16, PANK4, PANX1, PAOX, PARP14, PARP9, PATL2, PAXBP1, PAXIP1, PCBP3, PCBP4, PCGF6, PDCD1, PDCD11, PDE7A, PDP2, PFKM, PFKP, PGAP2, PGAP3, PGGT1B, PGP, PGPEP1, PHAF1, PHEX, PHKG2, PHOSPHO2, PI4K2B, PICALM, PIF1, PIGF, PIGK, PIGL, PIGO, PIGQ, PIK3R4, PILRB, PITPNM1, PITPNM2, PKD1, PLA2G6, PLAGL1, PLCG1, PLCH2, PLCXD1, PLEKHA5, PLEKHF1, PLEKHG2, PLEKHG4, PLEKHJ1, PLEKHM1, PLG, PLGLB2, PLK3, PLPP2, PLXNB1, PNKP, PNN, PNPLA6, POFUT2, POLD2, POLM, POLR2D, POLR2J2, POLR2J3, PON2, POU3F1, POU6F1, PPFIA4, PPIAL4C, PPIP5K1, PPM1F, PPM1M, PPP1R12B, PPP1R13B, PPP1R16B, PPP1R26, PPP1R3D, PPP2R2B, PPP2R3B, PPP4R1, PRDM15, PREPL, PRG4, PRKCQ, PRKRIP1, PRMT7, PROCA1, PROSER3, PRPSAP1, PRR3, PSMD10, PSTPIP1, PTK2B, PTPN7, PTPRM, PUS7, PVR, QPRT, QTRT1, RAB40C, RABL2A, RABL6, RAD51D, RAD54B, RALGAPA2, RALGDS, RASAL3, RASSF1, RAVER1, RBL1, RBM15, RCBTB2, RDH10, RDH5, RELL2, RELT, REPIN1, RFX3, RGCC, RGL2, RGS12, RGS16, RHOT2, RHOXF1, RHPN1, RIC8A, RIC8B, RIN3, RNF126, RNF166, RNF213, RNF40, RNF44, RPS6KA1, RSPH3, RTP5, RUFY3, SALL4, SAP25, SARDH, SARM1, SBDS, SBF1, SBNO2, SCLY, SCRN2, SDCCAG8, SDF2, SEC14L2, SEMA4D, SERPINE2, SETD1B, SETDB1, SETDB2, SFT2D3, SFXN2, SGK2, SH3BP1, SH3BP2, SH3BP5L, SH3TC1, SHISA9, SIGMAR1, SIK3, SIMC1, SIPA1L2, SIRAL1, SIRAL2, SIRPB1, SIRT3, SKIC2, SKP2, SLC10A3, SLC23A3, SLC25A23, SLC25A25, SLC25A28, SLC25A40, SLC25A42, SLC25A45, SLC27A3, SLC27A4, SLC2A1, SLC33A1, SLC35A2, SLC35E2B, SLC35F5, SLC35F6, SLC37A1, SLC52A2, SLITRK3, SLX1B, SMAP1, SMIM12, SMIM15, SMIM19, SMPDL3A, SMYD4, SNX24, SNX6, SOCS3, SPATA13, SPG7, SPRING1, SPSB1, SPTAN1, SREBF1, SRGAP2B, SRGAP3, SRRD, SSBP4, ST6GALNAC6, ST8SIA1, STAG3, STAM, STARD4, STING1, STK11IP, STK25, STXBP4, SUGP2, SULT1A2, SULT1B1, SURF1, SUV39H2, SYNGR3, SYTL2, TAB1, TADA2B, TAP2, TARBP1, TAS2R46, TAS2R5, TAS2R50, TBC1D10C, TBC1D2B, TBC1D3L, TBC1D4, TBX19, TBX21, TCF7, TCTA, TDRD15, TENM1, TENT5A, TESPA1, TEX12, TFIP11, TGM1, THAP1, THEM6, TICAM2, TIGD7, TM7SF3, TMC6, TMC8, TMCO4, TMED5, TMEM143, TMEM161A, TMEM161B, TMEM179B, TMEM183A, TMEM185B, TMEM200B, TMEM216, TMEM218, TMEM237, TMEM254, TMEM259, TMEM265, TMEM64, TMEM94, TMIGD2, TMSB15B, TNFRSF18, TNFRSF4, TNRC6C, TOM1, TOP3A, TOR1B, TOX2, TP53I11, TPGS1, TRAPPC10, TRIB1, TRIM11, TRIM59, TRIP4, TRMT1, TRMT9B, TRNAU1AP, TRPV3, TRRAP, TSC2, TSC22D4, TSPYL2, TTC13, TTC22, TTC34, TTF2, TTLL4, TUBD1, TUBGCP6, TULP3, TUT1, TXNDC11, TXNDC9, TXNL4A, TXNRD2, TYSND1, UBALD1, UBE2O, UFSP2, UGCG, UGDH, ULK3, UNC45A, UNC50, UNC5CL, URB1, URM1, USP20, USP30, USP36, UTY, VDR, VILL, VIPR2, VMA12, VMAC, VPS11, VPS45, WDR25, WDR45B, WDR53, WDR54, WDR86, WDR97, WIZ, WNT10B, WRAP73, WWC1, XPR1, XXYLT1, YIPF6, ZAP70, ZBED1, ZBED2, ZBTB40, ZBTB42, ZBTB43, ZBTB46, ZBTB48, ZC3H12A, ZCCHC14, ZDHHC16, ZFP2, ZFP41, ZFPM1, ZFY, ZFYVE19, ZFYVE21, ZFYVE27, ZKSCAN7, ZMYM3, ZNF132, ZNF142, ZNF227, ZNF263, ZNF264, ZNF276, ZNF30, ZNF316, ZNF317, ZNF334, ZNF337, ZNF367, ZNF408, ZNF41, ZNF440, ZNF444, ZNF449, ZNF460, ZNF468, ZNF473, ZNF490, ZNF493, ZNF496, ZNF497, ZNF524, ZNF540, ZNF544, ZNF548, ZNF550, ZNF592, ZNF594, ZNF607, ZNF621, ZNF658, ZNF681, ZNF684, ZNF69, ZNF692, ZNF747, ZNF76, ZNF786, ZNF81, ZNF831, ZNF836, ZNHIT1, ZNRF1, ZRANB3, ZSWIM8

Column: 41467_2025_63339_MOESM5_ESM.xlsx-SD23-Gene
Genes (675): AAMDC, AATF, ABCF1, ABCF2, ABTB3, ACTG1, ADGRF1, ADGRL1, ADRM1, AGPS, AHNAK, AHSA1, AIFM1, AIMP1, AKAP8, AMIGO3, ANKRD12, ANP32B, ANP32E, AP3D1, API5, APOBR, APOC4, APOE, ARHGAP11A, ARHGAP30, ARL6IP4, ARMH1, ATG3, ATP1A3, ATP5IF1, ATP5ME, ATP5PD, AVPR2, BAG5, BATF, BAZ1A, BAZ1B, BCCIP, BCLAF1, BIN3, BLOC1S1, BMS1, BOP1, BRD4, BRD7, BRD9, BRMS1, BUB1B, C19orf53, C19orf67, C1orf35, C2CD4D, C9orf78, CACNG1, CACYBP, CADM4, CARD11, CASC3, CCAR1, CCDC12, CCDC134, CCDC137, CCDC167, CCDC34, CCDC47, CCDC51, CCDC77, CCDC91, CCR7, CCT3, CCT5, CD247, CD27, CD38, CD3D, CD4, CD5, CD6, CD7, CD99L2, CDC26, CDC37, CDK11A, CDK11B, CEACAM16, CEACAM21, CELA2B, CENPB, CFDP1, CFL1, CHAD, CHCHD6, CHD3, CHD4, CHD6, CHMP2A, CHMP4B, CHRNA6, CHST2, CKM, CLASRP, CLINT1, CLPS, CLPTM1L, CLTA, CLTB, COL18A1, COPE, COPS6, COQ5, COX17, COX4I1, COX5B, CRIP1, CRLF1, CSK, CSPP1, CSRNP2, CTCF, CTSL, CUEDC2, CYP2W1, CYTH4, DBI, DBN1, DDRGK1, DDX19A, DDX21, DDX23, DDX24, DDX27, DDX46, DDX54, DEAF1, DEF6, DEMA1, DHX16, DHX38, DKC1, DNAJA2, DNAJC11, DNAJC17, DNMT1, DTX1, DYNC1I2, DYNC2I1, ECHS1, EEF1B2, EEF1G, EFHD2, EHMT1, EIF2B4, EIF2S2, EIF3A, EIF3C, EIF3D, EIF3G, EIF3J, EIF3K, EIF4A1, EIF4E2, EIF5B, ELK3, EMILIN1, ENDOG, ENO1, EP400, EPHX2, EPN1, ERP29, ESF1, ETHE1, EXOSC2, EZR, FAM193A, FAM50A, FAU, FBL, FBLN7, FBXL16, FBXW12, FCSK, FHIT, FKBP2, FRG1, FTSJ3, FUT3, GADD45GIP1, GATAD2A, GBP2, GBP6, GEMIN6, GIGYF1, GLI1, GMFG, GNAI2, GNL2, GNL3, GOLGA3, GOLGA8A, GOLGA8B, GOLIM4, GPATCH11, GPATCH4, GPI, GPR25, GPRC5A, GPS2, GPT, GRPEL1, GTF2F1, GTF3C6, GTPBP4, GYPC, GZMM, H1-10, H1-2, H1-3, H1-4, H1-5, H2AC19, H2BC13, H2BC3, H4C3, HADHA, HAVCR1, HCLS1, HDGF, HELLS, HES4, HMCES, HMGB2, HMGN3, HMGN5, HNRNPAB, HNRNPD, HNRNPF, HNRNPH3, HNRNPM, HOOK2, HRAS, HSP90AA1, HSP90AB1, HSPA5, HSPA8, HSPA9, HSPE1, HTATSF1, HTR6, IDH2, IFITM1, IFT54, IGBP1, IGFL2, IGFL3, IL23A, IL27RA, ILF2, IMPDH2, INCA1, ING2, IPO4, IRF2, IRF4, ISY1, ITIH2, IWS1, JADE2, JRK, KDM6B, KIF2C, KPNA1, KPNB1, KRI1, KRR1, L3MBTL3, LAGE3, LARP1, LARP7, LAT, LBH, LBX2, LCP1, LDHA, LEF1, LENG1, LEO1, LGALS13, LGALS14, LIG1, LMNB1, LMNB2, LRPAP1, LRRC74A, LRRN2, LSM3, LSM4, LTV1, LUC7L2, LUC7L3, LUZP1, MAGOHB, MAL, MAN1C1, MAP1LC3B, MAP2K1, MAP3K14, MAP7D1, MBD2, MCM2, MCM3, MEA1, MED19, MEOX1, METAP2, MFAP1, MIB2, MIF, MLKL, MPHOSPH10, MPHOSPH6, MPHOSPH8, MPND, MRFAP1, MRPL23, MRPL41, MRPS18A, MRPS21, MRPS26, MRPS34, MRPS9, MSH6, MTFP1, MUC6, MYB, MYBPC2, MYH9, MYL11, MYL6, NAB2, NACA, NARS1, NASP, NBPF19, NBPF20, NBPF26, NDUFA12, NDUFAF2, NDUFB7, NDUFS5, NEDD8, NELFE, NFKBID, NHP2, NHS, NHSL3, NIM1K, NKD1, NME1, NME2, NMRK2, NMS, NMT1, NMUR2, NNAT, NOAZFP, NOC2L, NOL12, NOL7, NOLC1, NOP14, NOP56, NOSIP, NPL, NPM3, NR1H2, NRBP1, NSA2, NSRP1, NTN3, NUBP1, NUBPL, NUCB1, NUCLEOLIN, NUDC, NUDCD3, NUPR1, OAZ2, OCIAD2, ONECUT1, OR1K1, OS9, OXNAD1, PA2G4, PABPC4, PAGR1, PAK1IP1, PARP1, PBXIP1, PCNT, PCSK5, PDAP1, PDCL3, PDHB, PDIA4, PDS5B, PELP1, PES1, PET117, PFN1, PHB2, PHF23, PHRF1, PIP5K1C, PIP5KL1, PITPNM2, PLA2G2C, PLEC, PLS1, PMVK, POGK, POLR1A, POLR2J, POLR3D, POLR3GL, PPM1G, PPP1R12C, PPP1R7, PPP1R9B, PPP2R2D, PQBP1, PRG3, PRPF31, PRPF40A, PRPF6, PSD, PSMB8, PSMC1, PSMC3, PSMC4, PSMD2, PSMD4, PSMD7, PSMD8, PSME1, PSMG1, PSTPIP1, PTMS, PTPN7, PTRH1, PUF60, PUS3, R3HCC1, RAB11FIP1, RAB11FIP4, RAB13, RAB35, RAD23A, RALBP1, RANBP1, RANBP3, RAPGEF6, RARRES2, RASA2, RBM10, RBM17, RBM19, RBM28, RBM5, RBM8A, RBMX, RBP5, RECQL, REXO4, RGS19, RNASEH1, RNF113A, RNF187, RNF4, RNF8, RPL10A, RPL13, RPL13A, RPL17, RPL18A, RPL19, RPL22, RPL23, RPL24, RPL26, RPL26L1, RPL28, RPL3, RPL31, RPL32, RPL35, RPL36, RPL36A, RPL36AL, RPL37A, RPL4, RPL5, RPL7A, RPL8, RPLP1, RPLP2, RPN1, RPS11, RPS14, RPS15, RPS16, RPS18, RPS19, RPS2, RPS23, RPS25, RPS27, RPS3, RPS5, RPS6KB2, RPS7, RPS8, RPS9, RPSA, RRP9, RSL1D1, RSRC1, RSRC2, RTF2, RUVBL1, SAFB, SAFB2, SAMD1, SAMD10, SAP30BP, SARNP, SART1, SASH3, SATB1, SBK1, SEBOX, SEC62, SELL, SERBP1, SESN3, SF3A3, SFMBT1, SFPQ, SGF29, SGPL1, SLC12A8, SLC16A8, SLC39A7, SLC7A3, SLIRP, SMC1A, SMC1B, SMC3, SNAPC4, SNRNP35, SNRPC, SNRPD1, SNRPD2, SNW1, SNX9, SOX12, SPAG7, SPCS2, SPEF1, SPOCK2, SREK1IP1, SRP14, SRP68, SRSF11, SRSF3, SSRP1, ST13, ST6GALNAC3, STAG2, STAT5A, STIP1, STK32C, STMN3, STRN, SULT1C3, SUPT16H, SUPT5H, SURF6, SYF2, SYNGAP1, TAF3, TAPBPL, TBC1D10B, TBCA, TBL1X, TCEAL1, TCEAL4, TCF25, TCF7, TCOF1, TESPA1, TEX55, THAP8, THRAP3, TLCD1, TMA7, TMCO1, TMED9, TMEM101, TMEM147, TMIGD2, TMSB10, TNIK, TNIP1, TNIP2, TNIP3, TOMM20L, TOMM40, TONSL, TOP1, TOP1MT, TPM3, TPT1, TRIM74, TRIOBP, TSR2, TTC1, TTN, TUFM, TYMS, U2AF1L4, UBA52, UBB, UBE2K, UBTF, UBXN1, ULK4, UPF2, UPF3B, USP17L18, UTP14A, VAMP8, VASN, VAV1, VPS72, WAS, WASF2, WBP11, WDR43, WDR46, WDR70, WHAMM, WWOX, XPC, XRCC6, XRRA1, YBX1, ZBED2, ZC3H13, ZC3H15, ZC3H8, ZCCHC12, ZFHX3, ZMAT2, ZNF106, ZNF593, ZNF614, ZNF616, ZNF622, ZNF695, ZNF830, ZNFX1, ZPR1, ZRSR2
